Paper: PMC10884754
Source: Rummagene, which extracts columns of genes from supplementary tables. Genes are given as human symbols even where the study used another organism, and not in the table's order.

Column: main.nxml-Tabla_1-Gen_1
Genes (6): HLA-B, UGT1A1, CFTR, CYP2D6, DPYD, CYP2C19

Column: main.nxml-Tabla_1-Gen_2
Genes (7): CYP2C9, CYP2C19, DPYD, SLCO1B1, CYP2D6, H6PD, NUDT15
